Paper: PMC5517520 (part 7 of 64)
Source: Rummagene, which extracts columns of genes from supplementary tables. Genes are given as human symbols even where the study used another organism, and not in the table's order.

Column: 41598_2017_5960_MOESM5_ESM.xlsx-Supplementary_Table_5-Unnamed_10
Caption: (PKSP) search to identify novel putative substrates of these kinases. The resulting search produced 1234**5**  Supplementary Table 5
Genes (2129): CFAP298, FRMPD1, GBA2, PPP1R15A, DUSP11, AVPR1B, BLNK, SETD5, RCSD1, FAM90A14, PCDHB2, SMG1, LRP6, CHMP1A, LRRC14, AGBL5, PCSK6, RTN4, RSPH9, GPATCH8, HIVEP1, MUC5B, F10, SLITRK3, BOD1L1, TNFRSF21, RNF43, DEPTOR, RAP1GAP, ATRX, TRDMT1, PODXL2, BLTP1, OR8A1, DNAJC30, APBB1, FNIP2, PDZD9, APOL1, CCDC14, SRSF11, SPATA31A3, PHC1, PCNX3, FTCD, SNX30, PLK4, CCDC120, PHACTR1, CBL, SP8, DGKK, PTPRR, PPP1R2C, PLCL1, C11orf87, ACIN1, JPH2, ZBTB48, HSPA4, RER1, EVL, MUC20, CD109, EZHIP, COL20A1, ZNF407, NEU3, ESPNL, NPHP1, ZNF704, IRF2BPL, NRBP1, ZC3HAV1, LILRB5, BLZF1, EHHADH, WIZ, TENM2, SOX4, TMEM39B, VXN, SETD1B, ADGRD1, KCNH3, NWD2, RUNX1T1, ITGB4, TMEM123, APOL3, KSR2, MCTP1, SIGLEC8, BICRA, NR5A2, SRCAP, TAF1C, TRIP12, POM121C, ICE1, USP17L21, PRKD2, PTOV1, C16orf86, SEC16B, EFHD2, DRD4, PLEC, TMEM176B, FOXF2, APP, NUP214, SLC6A7, DOCK4, EPHB6, BRAF, WWC1, UBQLN4, IGFBP7, IL6ST, OR5K3, DCAF4, JMY, NCCRP1, IL6, C9, PALLD, BRAT1, NBPF26, MPHOSPH9, CCNF, PDPK1, SYNJ1, ASH1L, CDK5RAP2, TBX18, SEC24B, ABCA3, WDR87, FRMD8, CAPNS1, COPB1, GRIK2, MYO10, PTPN7, MEOX1, ZNF66, KCNH7, ADGRG6, SH2B1, GASK1B, PPP1R16A, BFSP2, USP22, SPN, MAPKBP1, LOC102724428, BRCA2, RABEP2, NPAP1, HIPK1, ALDH1A3, ITPR1, STK32C, MAP4K2, ADGRG4, POLD1, EML1, ABAT, FANCE, NFIA, GOLGA8A, SYT4, RBMS3, ASXL1, EMILIN3, NDRG2, MRPL22, MLLT1, FAM193B, ZC3H13, MMP24, SLC9A6, LPAR4, PREX2, CDC42BPG, CNN1, TBC1D2, SPEN, GLI3, MAGEC1, METTL27, NEDD9, PLXDC1, NUP153, SIRT1, CRIP2, B3GAT3, ADGRF5, SEC31A, CUX1, GTF2IRD1, NR1H3, MUC3B, SCARF2, MMP23B, PCDHB7, PKD1, ACACA, MTSS2, SGIP1, C1orf56, ZDHHC22, CACNA1H, HCN4, CYP26B1, SACK1D, PIKFYVE, MON2, ZNF653, MINDY4, CENPF, TCOF1, KMT2C, GGA1, HOXD4, PTH2R, SMC4, ESCO1, RNF31, CASP8AP2, CCDC102A, METTL3, COQ9, PLA2G4D, ADSS1, HAUS5, MTM1, PBRM1, CLCN5, RSBN1, DGKI, PEG3, VIPR1, MAP10, TJAP1, PAN3, DVL3, TP63, FAM161B, MAFA, MUC19, NEURL1B, PHF12, R3HDM1, N4BP3, GDPD2, NFE2, GPATCH2, SHBG, VEGFD, MAP7, MAP3K1, POMZP3, PELP1, MAGEB2, KIF1B, KIAA1549, PARP8, KLHL22, ZBTB22, LMTK3, AFF1, CORO7-PAM16, GPR88, ZIC1, LMO7, SLC67A2, PLIN3, SCAF8, SLC35B1, POU4F3, POU6F2, PLXNA2, NRG2, KRABD3, SYBU, SRRM3, SACK1H, ROBO4, NAF1, GPR180, ARHGEF12, PHF14, PCDHB8, PRR11, CPEB3, RIPOR2, VCF1, LRRK1, CLCN2, TET1, GSE1, STRA8, KANK2, PTPRM, GPAT2, TP53BP1, SLAIN1, SYCP2, ZFP36, TRIL, DLEC1, TNXB, EIF4ENIF1, ARHGAP20, CCDC158, RNF182, ATOH1, ZC3H6, HJV, SATB2, NGLY1, SORBS1, OR8D4, KLF9, PLEKHG5, CIART, OR51F2, PRRC2B, EIF2AK3, PPFIA4, ZBTB4, HRH4, TFEB, RAPGEF3, CTAGE15, CTNNA1, ZNF414, CEBPB, NPHP4, GPSM3, USP25, TLX3, CFAP251, ARRDC1, PLCXD2, NCBP3, RNF213, UNC13B, MCC, PCDH11X, RAP1GAP2, DIDO1, NNT, IRGM, RANBP2, DYNC2LI1, LNX1, CATSPER1, NFATC3, STXBP5, SOHLH1, EPHB4, HMGXB3, PRR30, DOK3, CLCF1, FAM90A1, L2HGDH, OVOL2, CCDC88C, PRDM2, PCDH18, PRDM4, FLVCR1, ARX, PCBP2, FOXD4L1, RASGRP4, IQCC, GATB, TCF20, PIGA, SCNN1A, HSPG2, SLC66A3, EPC1, TCF3, NPAT, WASHC1, STIL, NBPF12, MLLT3, IL9R, TMEM129, PLPP6, FBLN5, PCDH17, CSMD3, MRGPRF, KBTBD3, EVPL, NSD1, CHEK2, TTC7B, SLC25A3, RGL3, RAI1, TMEM116, PLPPR3, NAV3, TNS1, OSBP2, WDFY4, ARHGEF11, CHIC1, JARID2, SACK1C, ALX4, ZBTB16, SH3PXD2A, MTMR2, ZNF507, PAGR1, OTX1, LRRC37A, TENT4B, SCRT1, ZNF544, DST, CD96, CEACAM6, ZC3H14, SMTNL2, FOXD4L3, HOXC4, MUC4, RIPK4, SNAPC4, MYT1, FAM76B, FSBP, AKAP12, NRL, NR1D2, TCEA3, HCN2, HAUS8, NYAP2, PRAM1, PPM1D, VPREB3, NMRAL1, LMTK1, QRICH2, TANC1, OLIG2, YY2, DNPEP, TSHR, KMT2A, PDE2A, SERINC4, TULP4, DCLK2, VAX2, SEC23A, CMYA5, SPATA31A7, RBM22, MUC22, NUP98, SH3D19, PBX2, URI1, NRCAM, INPP5F, OSBPL10, GTSE1, SOCS1, NFAM1, KNL1, MAGEB4, APC, CFAP97, FAM90A8, ERMN, LILRB1, HSF2, FAM90A23, WDR54, PPP1R9A, MUC2, KLF4, LOC102724652, PRSS56, FOXD4L6, ZNF831, SIPA1L1, DMXL1, PCDHB3, INSIG1, TCF23, PCDHB9, IRAG1, TP53BP2, MACF1, S100A14, CILK1, PCYT1B, GPC6, IGF1R, AMH, RPAP3, ZC3H12A, SEMA6B, UFSP2, AGAP2, FRMPD3, ZC3H7B, TBC1D9, SPATA31A6, OTOF, EHBP1L1, CAD, TENM3, NFE2L2, DUSP10, ZDHHC16, DDX19A, PSMG1, PDZD7, PRR13, CDC25A, CTAGE6, RUNDC3B, SHANK1, MYB, RP9, WNK3, NKTR, FOXI1, ALS2, VWA5B2, WNK4, C17orf67, ALDH18A1, RBM15B, DNAJC11, TLR9, ZBTB11, MUCL3, PSD3, GYS1, LRFN2, SHROOM3, USP44, ERBB3, WDR26, SPATA31G1, DACH1, DYNLRB2, C5orf22, MPDZ, USP36, TTYH1, DNM1, ERICH6, SCN5A, NLRP7, NRP1, SLC6A18, THPO, LGR5, DNAJC16, E2F4, HNRNPU, USP17L12, PANK2, CRTC2, CFAP54, FAM227B, CCDC39, CD81, NHSL3, USP49, UBE2E3, HDAC5, TOB1, KIFC2, ARHGAP45, MAP1A, CTTNBP2NL, LYNX1, UNC13C, GID4, GPATCH1, NFE2L1, NRG3, CENPVL3, DUOX2, CHD1, NFATC1, ITPKA, MAN2B1, PRPF40A, KAT14, SYNE2, DOP1B, UGT2B15, ZMAT1, FGF10, DOP1A, CTAGE4, MBD5, UTS2R, ZNF385B, VPS35L, CREB5, KCNH6, LSM4, PDE4A, ZDHHC18, NCOA6, MAST4, PLEKHM1, FERMT1, KIAA1217, RGS12, LRIF1, HADH, PCDHGB4, ANKS1A, CDSN, DICER1, ARHGAP21, WWC3, PRKD1, EXOC1, RCC1, KIAA1671, CD74, CDKN1A, DENND4C, ITPKB, KIAA0930, NDRG1, MCF2, PARM1, MPRIP, CIRSR, MYO18A, FAT4, SUMF2, POM121, HCN3, PCK2, SEC23B, IQCE, IRAK2, ZNF827, SBNO1, TP73, SLC35H1, YIPF4, MGAM2, LEMD2, CIC, ALDH3B1, WDPCP, NES, GZF1, OR6P1, MAP3K2, MUC21, TTBK2, STOML2, TRPC6, FN1, ZNF737, CDK14, SPATA31E1, WDR97, ATXN7L1, SLC22A12, CDCA5, MED26, CXCR3, MSANTD1, HMGCS1, MAN2A1, PTPN6, SOWAHA, PPIC, MAGEB17, BCL7B, BRWD3, STRADB, GPC2, TENT4A, USP34, NRXN3, TAOK3, ACVR1B, NAA35, NBPF20, SLC2A4, AR, NR1D1, GOLGA8B, ARHGAP30, NDST4, ADNP, COP1, UQCC1, GRAP, CLIP2, LRRC61, LINGO4, CEBPE, JADE3, TNK1, MSLN, TANC2, SLC4A9, USF3, MUC6, PPFIA3, HSD17B14, SRRM1, POLR1E, MYO18B, RAB34, SHC1, ARHGAP6, NPC1, CDC42EP4, UNK, KCTD8, CABIN1, NACA, PAK1IP1, ADCY8, PCF11, FTH1, MIPEP, ALCAM, RYBP, TLE2, HELZ, BARHL1, PDE4D, FAM8A1, TGS1, MED12L, DHPS, DBF4B, POM121L12, FCHO2, FAM217B, BAZ1A, MYRF, ZNF703, LRRTM3, INTS1, CASS4, OLIG1, PAIP2, DYRK1B, MYLK, ZC3H12C, BLTP2, POLA1, ZNF777, ANAPC1, ZNF839, PCDHB10, EYA1, ZNF512, HNF1A, RNASE1, BPTF, PRKN, GIT1, EXD3, CENPS, MGA, WNK2, TTLL7, NHS, CABLES1, DCAF17, CREBZF, PIAS1, MTMR1, ENTPD4, NMUR1, TALDO1, TTC31, NUBP2, IL4I1, COBL, USP19, LYST, RAD17, ATAD2, GPBP1L1, GLMP, ZNF302, HIRA, BSN, NPNT, SOX10, RIPOR1, C14orf93, LIMS2, DYRK1A, ZC3H18, DLG5, SLC25A21, KCNN3, HES3, SOCS7, MUC5AC, RASSF10, WWP2, PHLPP2, ELP4, TTC3, ZFYVE26, TPRX1, PPARA, NR4A1, RALGAPA2, GON4L, SHISA3, CPS1, XRN1, MYO9A, DGKD, GRID1, CELSR1, HID1, CHN2, CEACAM7, IRF8, DIPK2B, GLI1, FOXL2, PTPDC1, CCKBR, CAMSAP2, ZNF318, NID2, CWC25, SETD1A, NET1, FAM169A, JPH1, TNFRSF8, CECR2, UFL1, MYT1L, CEP95, GIPR, DEPDC4, FHDC1, KRTCAP3, BEST4, PRICKLE3, AARS2, LENG8, PPP6R3, KLHL31, ADM2, CSRNP2, CLIP1, TMUB2, NEU2, RIMS2, TXLNG, HR, STAG2, FRY, IPCEF1, TRPM3, MYBL2, TMEM40, CCDC93, MRPL27, ACD, CCDC9B, ATG16L1, SH3KBP1, FAM20C, CCDC166, TBC1D12, CACNA1B, FOXK2, TBC1D25, CENPVL1, ZMIZ2, ZNF638, USP40, DBNDD2, MTMR14, DAB1, AKIP1, GARRE1, GLE1, KNDC1, GAB3, TRPM7, TRIB3, ARHGAP33, ZFYVE21, BRINP3, GPHN, DNM1L, SAMD11, NFKB1, HSPA6, SPHKAP, ADAM22, TIMM8A, OR51V1, NBEA, IRS4, UTP14A, PDILT, GPR153, TPBG, LIMD1, TFEC, TPRG1L, KCNH2, LRTM3, ZDHHC1, B3GALT4, FOXD4L5, MTNR1B, ESAM, MEGF9, SRGAP3, SYN3, ZMYM4, AGRN, GREB1, CPD, TMEM132E, CEP170, UNC5B, CHD9, EMSY, NKAPL, FRYL, RPS6KA5, GJB1, ADAR, SEC16A, MEIOSIN, PCDH11Y, ARHGEF26, SRSF10, LY75, AGAP3, ZSWIM8, UCHL3, SUMO3, PRUNE2, AMMECR1, SMCHD1, CHFR, NTSR2, E2F1, TOR4A, DDX28, PHF2, PLPPR2, TAF6, TBC1D8, ABCC9, CIAO3, CACHD1, FAM13A, RIMS1, METTL18, SETDB1, ZKSCAN5, ABCC11, TTLL4, FSIP2, IFNAR2, PABIR2, TRIM24, DYSF, SLC22A14, CLN6, ZGRF1, SKI, RYR1, AP5Z1, AHCYL1, IFT122, ATF7IP, XIRP1, PNPLA5, MYO15B, SEMA4B, CNTLN, GCK, HOMEZ, ANKHD1, PLEKHA6, FAM90A7, ZNF503, EAF2, PSD, FAM117B, KLHL17, IQSEC3, MAP4K4, BIRC6, TBX3, ALDOC, YAE1, HERC1, MCPH1, JOSD2, OR7C1, LRP1B, HSPA1B, VWF, PRPF31, ARAP1, FAM149B1, JCAD, CPED1, FAM199X, LRRC31, ERF, ZC3H3, GOLGA8F, ING3, RNF157, DUOX1, SPATA31A5, RBBP8, VEZF1, FAM114A1, SLC34A3, BTBD6, MYLK4, RSPH6A, SPATA31C1, CCM2, ADGRV1, BMF, RNF126, OR2A25, CYB561A3, GTF2H1, C22orf15, TIRAP, ERMAP, NEDD4L, RASGRP1, MT-ND5, KCNMA1, APC2, DAGLA, ANTXRL, RPP21, GPN2, AKNA, SBF1, ADRA2B, MADD, MLLT10, BRCA1, NMBR, DVL2, DBN1, ATXN7, PIK3AP1, CNNM3, CHRNE, MYO16, POLK, CTNND1, MUC1, SPATA31F1, ATP10D, DYTN, GATAD2B, THRAP3, VCX3B, SPATA31A1, SERPINF1, CEP126, BAIAP2L2, PCIF1, PIGL, TSHZ3, ADRA2C, ROR1, BOC, RLIM, EVI5, UNC80, ATP7B, CELSR2, TAS2R16, ZFPM1, SH3GLB2, NCKAP5, TMEM8B, RGL1, ITPR3, ZCCHC10, SYTL1, PPP1R16B, CARHSP1, MYCN, PDK1, FAM90A10, VGLL1, BHLHE22, DOK7, ITPR2, LTK, PRR36, MLIP, SPECC1, MLF1, IRS2, ZC3H12B, TEX15, NR3C1, ZNF598, HDGFL2, NOSIP, TEX11, GSS, STXBP5L, DUSP8, CRBN, MXD4, FKTN, SNAP91, BICDL2, PHC3, AHCYL2, ZNRF3, LURAP1L, TMEM43, CLASRP, TSC22D1, PAXBP1, FBRSL1, USP1, SSTR1, RPAP1, ATP13A3, TTC6, FLCN, ARID1B, WDR90, DOCK3, ANK1, EIF2B4, USH2A, UBASH3A, UBN2, IQCK, PSMD2, MICA, PCDHB4, LRRC4B, FOXK1, DRGX, APBA1, SGSH, ZAR1L, KDM5D, SPTY2D1, RDH13, DIP2A, TMEM67, SP4, MEF2C, RRN3, ASPH, ZNF142, C2CD3, KDF1, RNF111, NAP1L3, DBX2, PCDHB12, SLC4A5, UBAP2, TMEM131L, KIF3B, BCLAF1, SANBR, ATL2, SNX6, MTCL1, ZNF692, TIGD1, PRRC2C, SIK2, NCOA2, SALL2, RERE, HDAC7, PIK3R5, SIK1, ZMYND8, MRTFB, BAHCC1, SYNRG, TJP3, ATP2B2, ARID1A, PALM2AKAP2, RNPS1, KIAA1328, MAP7D1, CDKL5, FOCAD, SCAF1, OSBPL6, NPIPB11, ABRACL, CEP68, ADCK1, RBPJL, RBBP8NL, MRPL53, FOXO3, MUC13, MBTPS2, AKAP6, RAD51AP2, PACS1, IL4R, INPP5J, SH3TC2, ANKRD31, MYO1G, LIN9, FREM2, FRAS1, MSH4, CACNA1I, HCN1, LILRA5, ANKRD17, ABTB2, PPARGC1B, TMC2, CLEC16A, PCLO, KEAP1, NCKIPSD, CPAMD8, SHROOM1, GOLGA8S, SLC25A39, FKRP, MEX3B, PLXNA4, VCY, KCNH8, DIS3L2, POMT2, CTSG, CSMD1, NELFCD, PTGER1, ADAMTS1, BRD9, SIX3, CRAMP1, ESYT2, TRIOBP, PLA2G3, ETAA1, BNC2, KRT85, UBA1, CDCP1, UBA3, EIF2D, AMPH, MICAL3, MAGI1, PRRT3, ZNF429, STXBP1, BAHD1, PTPRG, SHE, WNK1, TUT1, MAGEB6B, MED1, RSPH4A, HTR3D, RAD52, CUL4B, PKN1, AURKA, PHF11, NR1H2, GPR161, BCR, FASTKD4, GOLGA7B, RPL10, CSRNP1, RPTOR, BSCL2, SSH2, SACK1A, WHAMM, BRD10, DOCK6, STARD9, SLC38A6, CENPS-CORT, PODXL, PLEKHG4B, ZNF233, CEP131, MICAL2, TET3, SLC9A5, POU4F2, ASIC4, NOTCH4, PRRC1, HSPA2, GPR19, SNPH, RASAL2, JPH3, ARL6IP4, ZMYM6, AURKB, TP53I11, TNKS2, NRROS, AOC1, FBRS, PEX26, USP17L7, NAV1, OSBPL3, SHC3, SCN7A, ERVFC1, BAZ2B, LPIN2, CACNB2, PDE12, PIAS2, FPR2, ARHGEF38, DIP2B, TCF7, FOXG1, HIVEP2, IRAK1BP1, PIK3C2A, ZEB2, FGF22, HOXB5, PRPF3, IFT25, HES6, NAV2, CYP7A1, EDC4, CDH3, KLHL33, ASAP3, KLHL40, NKG7, ARHGEF4, CES5A, SPRED3, CNTN5, SPATA31C2, FBN3, ASAH2, PILRB, MUC3A, RANBP10, PRDM11, HES1, XRCC3, CDKN2AIP, TRIP11, GDPD5, MRPL10, RNPC3, KCNA6, MYO5C, CFAP99, IRAK1, PPP1R26, BNIP5, BRPF1, FOXD4, TAAR9, RNF225, ALAS2, NIN, TMEM179B, MAGEB18, NPC2, PPM1L, KIRREL3, ZNF575, CACTIN, HOXD13, FOXO6, UTP14C, KISS1, KCNT1, AKAP10, PPFIBP2, RAPGEF2, C12orf56, TSPEAR, OLFM4, RAD54L2, TMPRSS6, KLK2, CAMK2G, SYN2, ATG2A, TMF1, NPAS3, HRNR, TARS3, NCOR2, MICALL2, MAPT, STRC, POU2F1, YLPM1, PCDHB13, MAGEA10, NCOR1, IGFN1, EYA3, ZNF211, ATG9A, TTN, MRTFA, RTN2, KSR1, TP53TG3, CTAGE8, MED13L, PRF1, FUT1, SNCAIP, MS4A1, BBS9, ARHGAP42, SRRM4, CEP295NL, CSMD2, SLC30A4, NDN, RALGAPA1, SPEG, PCOLCE, NCOA3, ANKRD13B, DCAF5, VPS13D, PDGFRA, ZNF195, SYTL2, SEC24D, MTSS1, UBR1, TOPORS, SOX5, CWC22, MORC3, FAM90A22, BNC1, SPATC1, TLE5, KCNQ4, RTL9, TRAK2, DQX1, CLN3, GAD1, MUC7, TNR, MTMR11, ATXN2, AJAP1, PGBD5, TAX1BP1, PCSK1, KIF16B, ICA1L, NSF, BRDT, CBX2, PTPRZ1, TCERG1, TMC7, FHOD3, FEM1A, TIMM23B, MFSD2A, UROC1, DCAF10, LZTS2, HPSE, MUC17, CLTC, CCDC24, EPHB3, LSM14B, LUZP1, SUPT20HL1, FLT3, CABS1, SHANK3, FGFR2, MAP4, H6PD, OLIG3, FBXL12, SPECC1L, RSRC1, CRX, KRTAP11-1, HEG1, CEACAM5, RWDD2B, SRRM2, FUT2, PLEKHA4, MUC12, GDA, STAR, TSHZ2, ST3GAL6, L3HYPDH, INA, CARMIL2, AKAP11, SLC5A9, GAS7, SMIM9, NDST3, OR5P3, ZRANB2, RGMB, EFCAB8, SYNE1, CEACAM20, KPNA7, FGFR1, SREBF2, FYCO1, FCRL3, SINHCAF, CDC42EP3, LARP1, UGT1A10, L3MBTL1, SGCZ, MMP2, GEN1, CEACAM1, OSBPL8, SHCBP1, WNT11, HSFY1, ZNF180, PPRC1, TNKS, TREX1, TRIM67, QRICH1, SIGLEC6, ARID4B, AKAP9, NBPF19, TBX20, HSPB7, WASF2, SOX11, DENND4B, POLRMT, ZC3H11B, BDP1, PHKA2, TIAM1, DDIT4, ANKRD26, LEKR1, MINDY4B, ANO3, NOTO, FEM1C, TSC2, KIF13B, FBXO46, CFL1, ANGPTL4, CPAP, WAC, BCL9, HOXD9, MEX3A, UBAP2L, SALL1, CUL7, RASSF7, ARHGAP9, TOGARAM2, DDX49, HDAC9, OBI1, GABBR2, ONECUT1, ZFHX3, AGFG1, PKN2, AP4B1, SYNGAP1, OTOG, MAP3K7, NKX6-1, KLF12, CRTC1, FOXR1, DLG3, KIF27, WDFY3, ATN1, SPDYA, CCDC116, PCDHB5, BCL9L, KLHL1, HEATR6, MYOF, BIN2, KDM2B, LCT, EFL1, PXK, ROBO1, ZNF362, DMXL2, ALPK3, JADE1, WIPI1, ERI3, CTNNA2, GPR158, LMF2, NDUFB2, SPIRE1, USP31, POM121L2, CFAP61, CSNK1G2, RPRD2, ZFHX4, YEATS2, TJP2, CHD8, GATA2, COL17A1, MXRA7, USP45, KIAA0825, FOXD4L4, PKD1L2, SCRIB, HSD17B4, PKHD1L1, PPP1R13L, OPRM1, P2RX6, BRD2, FARP1, KCNJ3, SLC30A6, MYCBP2, MFN1, GAL3ST4, KIF26A, AP4E1, DENND4A, USP14, WDR7, NTAQ1, DEAF1, SPAG4, ZDHHC23, DUSP7, RC3H1, SLC14A2, BEND4, MFN2, C4orf46, PIDD1, RAB11FIP3, SLC38A1, RHBDL1, GSG1, TMEM218, EML2, ECT2, KCNK4, FERMT3, SLC3A2, CORO7, CYP24A1, FBXO3, CDCA7, PMPCB, ITPRID2, MMP20, HIPK2, USP4, CDK10, USH1G, QSER1, SLC16A6, FAM90A26, PGS1, PROB1, BRWD1, PNN, GPC4, SERTAD4, MYLK3, SLC4A1AP, HOXD11, STK10, MS4A14, PHKG2, CCNB2, HSPA8, PIF1, HUWE1, KANK4, TBC1D32, TBC1D22A, DVL1, CACNA1G, SLC9A7, MTF1, GPS1, NPW, TLX2, WDR27, ZNF536, ZNF865, GCG, SRP72, RBSN, MYOCD, TBX15, KAT2B, UIMC1, RXRG, IL12RB1, PLK2, POU4F1, SPATA31D1, RORA, MEF2A, HECTD4, MYO15A, NRG1, ARHGEF17, PLEKHH1, BRD3, FAM90A9, KIDINS220, TSGA10IP, HSPA1A, BCL6B, GZMH, TEDC2, ACSL5, MLH1, PREB, PKD2, GAS2L1, C6orf132, CHRNA3, MORC2, PPDPF, NALCN, ANK3, PGR, CAMTA2, FLT1, HCFC1, GPKOW, PLEKHH2, DMRTA1, POU2F2, NHSL1, MT-ND2, FAM133A, SYVN1, CNTNAP2, KIAA0232, TMEM94, CNKSR2, HYDIN, CGNL1, TBPL2, DOCK10, VCX2, MZB1, GOLGB1, MED24, PPHLN1, TASOR2, FBXL7, KLC2, TMEM200C, MBTD1, HEY2, UBR5, FBXO41, ITCH, ATF5, RBM27, CELF1, TACR3, TTC14, IMPDH2, XCR1, SLC6A12, PCGF2, NBPF9, FPR1, FOXB1, PPP1R13B, EIF2AK2, PCNX1, ARHGAP35, INPPL1, PHF20L1, UBE2O, ACOT8, SUMF1, MYC, SP100, ADGRA2, USP29, DLG2, RTL8C, AMBRA1, PAK5, RAB11FIP1, PRSS16, EXOC7, PHIP, C1orf116, CLASP2, FTO, LAMA4, WWC2, LMNB2, CHAF1A, RNF223, TTC12, ZFC3H1, UNKL, ADAM7, LCA5L, CXCR2, ONECUT2, PCDHB15, USP24, MIPOL1, PIK3R1, TRPV5, BAG3, SP1, FOXC1, ACAD11, PHTF2, KCTD20, DISP2, CFAP91, ZNF91, GORASP1, TRMT61B, TATDN2, EEF2K, PCDHB16, MAST3, MUC16, RHOBTB2, DOCK7, OXNAD1, ERCC3, SPATA2, UBQLN3, ULK1, FMO4, NBPF10, NBPF14, WDR62, KIF1A, OR2A5, CPT2, DNHD1, RACGAP1, UGGT1, ZBTB34, ANKHD1-EIF4EBP3, BCAS4, NEK10, CEP170B, SMIM14, CRYBG2, FGFR4, HEATR1, FGF14, CPEB4, LDLR, FOXO1, VGLL4, PRRT4, NOX5, KLF14, ZNF281, OR7C2, EVC2, PRKAG2, RGS3, VPS9D1, AAMDC, C16orf96, PHLDB1, C8orf82, MAPRE1, CELSR3, CBY3, PCDHB14, SRCIN1, FAM186A, MTCL2, CTAGE9, CLMP, METTL2B, ZNF358, PAX8, ZFR2, PSTPIP1, CASZ1, LLGL2, MYO9B, POC5, FBXO30, MDFIC, ZC3H11A, NLRP2, TNRC18, CREBRF, ASCC1, CCP110, ZRSR2, TEP1, VSIG2, TSC22D4, AKAP13, SERPING1, PDE1A, HECTD1, DLX4, CCNT2, CARMIL1, FOXO4, VCX3A, TRPC1, GRIK5, BMPR2, CEP192, ARHGAP44, FIMP1, AMOT, PRG4, TNFAIP1, GLCCI1, CEACAM21, SLC7A4, RIPK1, HELLS, ZFP36L1, SLC4A2, PDZD2, PTH2, VWA5A, KCNH4, TNK2, SPRY2, GMPPB, HIBCH, NOLC1, ZFP37, MAP1S, VEGFB, GPR83, ACY3, PGAP2, BAZ2A, PKN3, SETD2, JMJD6, WDFY1, SPTSSB, CELF2, ZNF687, SLCO4A1, TBX5, SQSTM1, NPAS1, OGDH, ZMYND10, HTR1F, PDLIM3, PARD3, GJA4, TECPR2, VCX, EPB41, ZFP36L2, CXXC4, RALGDS, NDRG3, SLC1A2, VGLL2, WDR20, LRIT3, SLC35B3, DND1, TRIP10, SUSD3, TOGARAM1, PCDH20, TERF1, LARGE2, TFAP2B, GCM1, ARHGAP10, PCNP, ARL6IP5, MLLT6, VILL, MISP, DCHS1, FOS, LRRC41, ANKRD28, FBF1, CCDC80, PITPNM2, MAP2, C11orf24, GLIS3, MARK3, AFF3, CCNT1, CDK12, PHF1, PALB2, NUFIP2, VWA7, UBL7, AFTPH, SRP54, CRACD, PPIG, CDHR5, ADGRA3, MIGA1, CEP350, RTTN, RELN, TMPO, PSD2, NUMB, PTPN5, RBM15, NEB, ABHD17A, ADAMTS5, CEP295, RTL6, CRYAA, PCDHB11, CENPV, NFS1, SREBF1, LRRFIP2, REXO1, RELB, EP400, PCDH12, DPP9

Column: 41598_2017_5960_MOESM5_ESM.xlsx-Supplementary_Table_5-Unnamed_11
Caption: (PKSP) search to identify novel putative substrates of these kinases. The resulting search produced 1234**5**  Supplementary Table 5
Genes (91): PACSIN2, SHROOM2, ARHGEF5, RAPGEF6, UBR4, MTA2, MOCS1, POLE, KNDC1, ZBTB46, PITX2, E2F5, HLCS, SPATA31A3, RTL9, KXD1, STRN4, ATPAF1, CCDC120, INO80D, IDNK, OR4A15, SORCS1, NDUFS8, MYO18A, HGSNAT, LHX4, CROCC, ELP5, GARIN5B, SPATA31G1, SPPL2A, ASAP2, SALL3, TBC1D1, USP31, MTA3, SRSF2, STT3A, MAP2K1, ZBTB8B, TBCA, BAD, MDN1, TPCN1, SPATA31A1, MTA1, NEURL4, SEMA4B, ENTREP2, OLAH, OLFML2A, RIMBP3C, SPATA31A6, OR5H1, SLC3A2, ATG14, C18orf63, LRFN4, E2F4, COQ2, RB1CC1, MAP2K2, STPG3, OR5H14, C1orf216, SLC35D3, KDM2B, CLASRP, SPATA31A7, RBM15B, ZNF839, INSYN2A, SSTR4, PKN1, SOBP, SPECC1L, KMT2C, PTK7, KANK4, NHERF2, MAP3K10, SPATA31A5, NCAPD3, RIMBP3, NRG1, SLC6A9, GASK1B, RIMBP3B, ZFAND3, WDR4

Column: 41598_2017_5960_MOESM5_ESM.xlsx-Supplementary_Table_5-Unnamed_12
Caption: (PKSP) search to identify novel putative substrates of these kinases. The resulting search produced 1234**5**  Supplementary Table 5
Genes (1022): KRTAP12-2, ARFIP2, MAGI1, KMT2E, DIS3L2, HSD17B12, APOOL, MINDY3, LRRC23, FAM90A26, FNDC1, TMPRSS4, VWF, CTTNBP2, KLF4, LARP6, CASP9, NBEAL2, MED25, CHST9, EXO1, SYNGR4, PDLIM4, PLCB2, MYCBP2, RNPS1, MED12L, USP20, FAM168A, PALS1, OR5B3, ULK2, OR51B6, BLTP2, CACHD1, CTSC, TBC1D8B, SIX1, MED6, SNX33, CYP3A5, DDX54, RNF180, ZMYM2, PPP1R13B, SKOR2, ATP6V1C2, UNC93B1, SLC2A2, TTN, MAPK8IP1, KIF21A, RESF1, NPBWR2, TMEM178A, CFTR, CXCR5, NSUN6, DYM, CSPG4, PEX10, BLK, THOC2, KPNA2, ESD, DNMT1, MRM3, MAMDC4, TBPL2, IL12RB1, GLDC, CAMK2D, TG, AHCYL1, CIMAP1C, RNF213, HNRNPH1, HEPHL1, OR51A4, GPR137C, WASHC2A, C1QL3, CORIN, ENPP2, USP4, PRUNE2, SASH1, MED12, SLC4A1AP, USP13, HSF1, LINGO1, BGN, PTPN11, LIPJ, FAM222B, PSMB7, KCNIP2, SRD5A2, RPL13A, NCOR2, POU2AF1, STAB2, CCNL2, SYT8, OR52D1, ATP7B, SPATA13, NAALADL1, CYB5R2, ABCF1, PTPRJ, ABTB2, GPR84, TLCD4, ATRX, P4HA2, PHTF1, LGALS14, RGPD4, PIK3C2B, DUOX1, RGL2, SRCIN1, PAK5, NEB, KDM4A, STAT6, SYNPO2, SIN3A, DGKA, OGDHL, PEAR1, MAP3K10, GLB1, TRIM50, HNRNPF, HECW2, ECM1, CRAT, IARS1, METTL13, TBP, ABLIM1, BCAM, WWC2, RGPD1, ZNF831, PRSS12, FAT4, UBQLN3, KIAA1210, TMEM131, COG1, SUV39H2, ZSWIM8, SLC10A3, IQUB, TPST2, DYNC1LI1, GRID2, DLG1, MUS81, STK24, PLRG1, FERRY3, ASCC3, MIA2, CIMAP1B, PHIP, OXCT2, DCHS1, HECW1, PRRX2, MXRA5, ARMCX4, ARHGAP5, RNF43, KLF2, GTF2E1, TMCC2, FGF23, KNTC1, MRO, BHLHE41, ABHD14B, ELP1, GPR4, CYP3A4, RNASEL, BPI, FCSK, PWWP2A, RNF38, ITPKC, GPR68, ABHD17A, ANTXR1, NADSYN1, NRAP, CAMK2G, ITPR1, CS, C1orf162, SERGEF, NCKAP5L, PLA2G4C, TGFBI, GCLC, ZNFX1, NLGN4Y, PIEZO1, COG7, BLTP1, GABRG2, HEMGN, HELZ, POR, GLUD1, TMEM187, GALR2, DDIAS, MMP1, CAT, ANKLE2, SMARCB1, MED13, ANKRD11, PKN1, GPKOW, NDUFA9, CUX2, NRK, KCTD5, CSMD2, SMPD1, PHOSPHO1, TPT1, RTN4, PIK3C2A, CRYBG2, NUDT14, COCH, APPL2, ERVV-1, ABCA10, RGPD5, LRP5, VRK3, OR52H1, MTMR7, CPO, PIP5KL1, CIPC, MYO9B, MYO16, PDILT, THSD7A, SIDT2, EPN3, NLGN4X, LY75, LAIR1, MME, MCU, EML1, IGFN1, SLC36A4, PXK, NLGN1, SLITRK6, ATP5PB, PTCH1, SMARCA4, DPP6, RAPGEF1, TMEM218, F5, PANX1, COL15A1, KRTAP12-1, OR8K1, ADCY6, LETM1, GPAM, PITPNM3, NSUN4, ALX3, IL15RA, PDE8B, ERCC6, SPATA17, METTL9, FNDC7, HADHB, PTPN21, GGN, OR52B2, A2M, PCDH8, FASN, HACL1, NUSAP1, CCDC47, CDK1, SMAP2, MRPS30, AFF1, FCHSD2, SNRNP70, FKBP4, ADAMTS9, CTAGE1, VWDE, TMPRSS15, HDAC7, FIGNL2, COG8, NFE2L2, TJP1, LGR5, NFIC, OR7D4, HSPA12B, LATS2, GRIN1, DNAH9, PHAF1, DDX10, EGR1, SLC22A3, ARPC2, PRICKLE4, ZNF728, ACCSL, HECTD1, OR51A2, FERMT2, CAMK2A, EXOC6B, BCAP29, EFS, NDUFA10, ANK3, EXOC6, HARS2, BRS3, EEIG1, DCLRE1A, NUP98, PSTPIP1, HECTD3, CXXC1, AP4E1, AMPD1, ADGRL2, SSU72, TMEM242, B3GAT2, NPEPPS, GARIN2, CACNA1E, TPST1, IL4R, OR10T2, ZNF469, MAPK8IP3, GBE1, PRDM16, RPRD1A, NCAM1, HEATR4, ARFGEF3, LGALS13, SLC26A5, ATAD2B, KCNC3, FLT4, ADORA1, FOXI2, SLCO4A1, GRPR, BATF, NAT2, ADO, SLC24A3, ACVR2B, NAALAD2, OR10H5, PRRC2B, OXNAD1, HAPLN1, BRIP1, FBLN5, ALDH16A1, NOA1, SLC6A16, XG, PFKFB2, BRCA1, ATP2A2, CEP192, SPDL1, FYCO1, SHANK2, OBSCN, ELOVL3, ASMT, ZEB2, SON, TRIOBP, TTLL4, IRAG1, PHGDH, TAS2R31, UBXN10, ATG4D, TP63, TCF12, DNAH12, EXD1, DIRAS1, NUP210L, NOTCH2, POLR1A, NWD2, GPR25, HIVEP1, NAPRT, NEU1, ZNF878, ZDHHC8, CNOT2, ABCF2, TEP1, ATP8B3, PRSS33, GLUD2, NYAP2, ARHGAP33, WDR72, EXOSC1, SNW1, RMDN2, R3HDM1, PLS1, MYORG, LTO1, FGF1, SLC38A10, GPR65, CRKL, DGKG, TOP2B, ATF7IP, SAV1, ZSWIM5, PARP15, SMC1A, FANCA, CUEDC1, DAG1, PRSS21, PSD4, GPR179, FOXG1, PLEKHM2, SEMA3F, CASP6, CACNA2D3, RANBP2, THSD1, KIF14, LTBP1, CBS, WASHC1, PES1, STAG2, DDB1, PMS1, CAD, VPS16, ROBO3, KMT2C, EDEM1, FAT3, SMIM31, RLIG1, P2RY6, SCD5, SACS, NES, CEP290, PCMT1, FAT2, AGAP1, ATP6V1C1, RSPH4A, ZNF219, NUP133, CYP21A2, RAD54L2, CYP3A7, PPP1R3A, MILR1, ZC3H13, DOHH, EVA1C, NSDHL, AIP, STARD13, PDE5A, HEATR5B, TCF4, MAPK8IP2, JARID2, GCK, CCNYL1, BRWD3, PHLDB1, PITPNM2, IFNLR1, PIWIL1, ANKRD12, UNC5C, SNAPC2, FOXO6, NUP85, HCN4, CASC3, SIDT1, NPSR1, CD72, FGFRL1, CTPS1, DOCK3, VWA8, BCHE, IDUA, PBRM1, UPK3BL1, PYGL, SAGE1, RASAL1, PKN2, SBK1, MINK1, INO80E, ITPR2, PCDHA5, ARSJ, CST4, TBC1D15, ZFHX3, TNPO1, FARP2, PCCA, TPTE2, ABCC2, RGPD3, CDC16, PITPNM1, TOMM40L, HAUS1, DDX56, DGKZ, RAPGEF6, ABL1, PADI3, PPM1F, EPHA7, ABL2, DOK5, SLC35A1, CCDC120, CLDN1, ZNF552, FRMD8, CLUL1, NFIA, HNRNPUL1, CATSPERT, TPRN, SLC19A1, STRBP, TNS2, ARID1A, EFHC1, NEK5, COBL, MAPK1IP1L, WDR17, HSD17B4, B3GNT7, FOXN1, NCOA7, MBLAC1, SLC17A4, TRAK1, VOPP1, DDR1, BOC, ZNF543, OR51T1, CXCR1, CTRL, XRN2, RASA1, SYNGR2, ENAM, FGFR2, OR10H2, ZFHX2, ILF3, ZNF865, LAT2, RASIP1, SLC2A11, COL6A6, PRPF6, CELSR1, KLK13, LHX3, ZFHX4, OR51B2, RP1L1, HECTD2, KMT2D, FSIP2, MEF2C, GPR15, PRDM4, RABEP2, DNAH17, NLGN2, MDGA2, USP47, PNKD, COL18A1, NPHP1, LPAR5, C2CD3, SSR2, NUCB1, SHISA8, CHD1, HOXA6, PPM1E, AHCYL2, F11, CTRB2, BRWD1, ROBO2, HFM1, MIS18BP1, SHANK1, RRAGB, USP25, CHD3, THSD4, HK2, USP39, PIGS, HACE1, SEC31A, LDB3, FSD1, PLEKHG1, GMCL1, SS18L1, CST2, PRSS50, OR51A7, IFT80, NUAK2, USP5, OR51F1, HARS1, C16orf89, WHRN, TMCC3, ACOX3, CACNA1H, NUP160, HSD17B11, FAR1, KIF2B, TERF2IP, HSPD1, SFMBT1, OR7G3, TMEM209, GUCA1C, IQANK1, TRIM9, CUZD1, PIP4P2, MMP15, SYDE1, MYOF, EID2, PACC1, ZDBF2, NUP153, RIF1, NLGN3, ECEL1, TRPV2, ELL2, HTRA2, ERICH3, SYNM, MSX2, UGGT2, AVPR1B, ABCA6, RBM26, ADORA3, WBP2NL, DENND4A, ADAMTS18, SSUH2, NEBL, SLC47A2, CDH2, MPPED2, RELA, TCHHL1, MAPT, CSTF1, GRINA, PIWIL3, EML5, PIGQ, MRC1, CEACAM7, RADX, ADI1, FMO2, COL27A1, SAMSN1, EPHB1, NDFIP1, CASZ1, DYNC2H1, RPRD2, TPSG1, DISP1, ARHGAP20, PCDH7, CYBA, CCAR2, OR6A2, COL4A4, LAS1L, CDIP1, MYO5A, RRAGA, BSN, NBEA, MPEG1, TDRD6, HRNR, AGGF1, GALM, NOTCH3, CEMIP2, BTBD17, MTUS1, TMEM230, ABCA8, PRODH2, PEF1, PPOX, THOP1, SORCS2, DLG4, RC3H2, COL28A1, IL26, IGFLR1, RNF128, LRCH4, NOVA2, KALRN, ENTREP2, ARHGEF2, BEND7, ATG2B, OR10H3, AR, DOT1L, CA13, ADNP, ZNF800, TLR9, ITPR3, LEO1, CPNE2, LIME1, NOP58, NSD1, MRTFB, AGO3, ZBED1, SSTR3, SUGCT, PCDH15, GPATCH3, XAB2, OGFOD3, RUSC1, NUAK1, SMC4, ZZEF1, ZNF618, TGM6, SP7, ACOD1, DNAH14, SEMA6D, ENTREP1, IST1, ARID4B, NFE2, EP400, OGDH, COASY, TPD52L3, RGPD2, RALGAPA1, ZNF19, SPEG, TRAPPC4, RHBDL3, LATS1, TSSK3, CEBPE, EDRF1, SPMIP8, ZBTB4, SERTAD4, PRSS57, HOXB3, FRMPD2, KCNQ4, SLC14A2, PPP1CC, CASS4, SNX18, NKX6-1, DYSF, HNRNPH2, LAPTM5, GPR137B, PNMA6A, OR51V1, RPP14, EZR, WNT11, DACH1, CNGA1, AADACL3, DSTYK, AMOTL1, B3GNT9, PTPRT, HTRA4, PI4KB, MADD, ALG9, TCF3, MYO7A, FGD5, P2RY8, PPL, CD2, LCN1, CEP126, PTPN7, YLPM1, ABCC11, ALYREF, SLITRK5, POSTN, DCTN1, SLC25A42, DRG1, TPTE, CANX, MYOM2, AHCTF1, SPAG9, WASHC2C, DCHS2, KLHL31, CYP4F22, ZNF746, GEMIN5, SLC26A9, LMBR1L, ARHGDIB, BKGD, THRAP3, OR5B17, ZNF665, ATP2A3, KRI1, SLC44A2, CXCR2, USP32, PPP1CA, OR10K1, CRK, SGSM3, ZNF326, ANKFN1, SERPINF1, OR4K15, DSC1, NCAPG2, SLC15A3, PTPRS, EXOSC2, MYOM1, AKAP9, PTPN14, ATP2A1, FAM131C, SEMA3E, GAB4, ATP8B1, ZG16, C1QTNF8, OR2B6, ZNF674, NFX1, EML3, ANKRD28, PRSS41, PCDHB14, MIA3, ADAM33, PTPRB, IL9R, SLC67A1, HSD17B7, MUC16, TASOR2, EVPL, ARK2N, IRAK2, KNL1, HOXA5, RHBDF2, ELAPOR1, MYLK, DYNC1LI2, OR51B5, FARP1, PCLO, MTMR10, MCM4, MACROD1, SSTR5, KY, ATM, SMURF2, DLG2, TRIM55, RGPD8, PDS5B, VPS13C, PCDH19, OR10H1, IPO5, MCAT, LIPA, OR51I2, CAMKK2, HUS1, SH2D7, TEAD3, DNHD1, CDHR5, ERVV-2, OR10A7, ZSWIM6, AK9, RPS6KA4, ZP3, MSLN, RBM4B, DDR2, SDC3, GOLPH3, SLC5A7, XPNPEP3, NF1, ZMIZ1, FCGBP, GRID2IP, MYLK2, MAML1, METTL5, TMPRSS11F, SCML2, FABP6, ZNF512, CCR8, SGK2, ABCC8, CYP3A7-CYP3A51P, ELAPOR2, ABCC4, NUP155, IRX1, THEMIS2, RNPEP, PARP16, PDS5A, GPATCH1

Column: 41598_2017_5960_MOESM5_ESM.xlsx-Supplementary_Table_5-Unnamed_13
Caption: (PKSP) search to identify novel putative substrates of these kinases. The resulting search produced 1234**5**  Supplementary Table 5
Genes (143): ZNF629, CIB2, SLC36A2, SF1, NUP155, WDR17, PCNA, EFHB, ZNF594, REG3A, ZNF473, ZNF326, KLHL2, ANKMY1, GCC1, MSRB1, MYO7A, MECOM, CCT8L2, RTN4, ASH1L, GMCL2, ARHGEF12, SETDB2, SH2B3, LCMT2, EPB41L4B, ARMCX4, HYCC1, MAP3K5, ZNF154, GDPD1, ZNF616, KRT85, ZNF160, MAPK13, OCM2, ANKRD17, ERCC6L2, MAPK14, COQ5, PLEKHG2, LILRB5, SLC26A6, GIT2, CRYBG2, HIRA, MAPK11, PCSK5, SLC9A3, ZSCAN31, NR3C1, SULF2, BARX2, DPYSL3, CATSPERE, FOXO3, LRTM3, NOTCH1, FKBP15, ADGRE3, TDRD6, RAD54B, SLC6A8, PKD1, ZNF256, ZNF697, TRIM64C, CD8A, TMEM131L, MAP3K6, ZNF658, PCDHGC4, SLC16A2, CLIP4, ZNF208, MYH10, MAP2K3, ENDOD1, DEPTOR, CLSTN1, ZNF850, MTMR3, PRKAA2, TMEM267, ABCA4, MUC22, ZNF189, GRAMD1C, OSBPL6, SLCO4A1, MAP2K6, ASXL3, CIC, FGA, MAPK12, PCDHGB7, POU6F1, ZSCAN20, ZBTB18, ZDHHC11B, SMG1, PCK1, CCDC13, MSX1, ZC3H7A, ZNF790, FOXL2NB, ZNF841, CRIM1, GPR107, PTDSS1, RUVBL2, DRC11L, ARCN1, KLHL42, PCDHGB3, TOGARAM1, ZFHX3, ADGRB2, ZNF415, MAP3K15, RETREG2, PARP4, SACS, ZNF558, LMLN, ZNF805, OCM, SLFN12L, ZNF543, MTMR6, CRTC1, RMND5A, SEMA6A, ZNF883, ZNF586, CEP63, BCAM, IMPG2, PCDHA2, GOLGA2, TRO
